Paper: PMC3598864
Source: Rummagene, which extracts columns of genes from supplementary tables. Genes are given as human symbols even where the study used another organism, and not in the table's order.

Column: 1472-6882-12-194.nxml--Bottleneck_nodes_of_genes_that_were_found_as_repressed_on_microarray
Caption: cell tolerance to propolis. Thus, the main bottleneck nodes can be observed in Table **5**  Selected bottleneck nodes observed in the union PPPI networkBRN1SMC4RFM1CEP3MAM1NSL1SPC24SLK19ESA1IFH1HOS2LEO1SGF29NGG1IES2
Genes (9): CDC42EP3, INO80B, LEO1, NSL1, POU3F3, SGF29, SMC4, SPC24, TADA3
